Gene lists read by software from the paper's tables and supplementary files (Rummagene). Names were converted to human gene symbols, whatever the organism studied; row order is not kept.

Genes (13): FAU RPS17 RPS18 RPS19 RPS20 RPS21 RPS23 RPS24 RPS25 RPS26 RPS27 RPS28 RPS29
Column: Beilstein_J_Org_Chem-21-607-s001.pdf-1-S17

Paper: PMC11931645
